Source: Rummagene, which extracts columns of genes from supplementary tables. Genes are given as human symbols even where the study used another organism, and not in the table's order.

Genes (8): KRT18 MUC1 KRT8 CD79B CD19 EPCAM CD79A KRT19
Column: sciadv.aeg7722_sm.pdf-2-KDR

Genes (9): TGFB1 IDO1 CD274 STAT3 CSF1R CYBB IL6R PTGS2 IL4R
Column: sciadv.aeg7722_sm.pdf-19-Unnamed_10

Paper: PMC13614381
